Source: Rummagene, which extracts columns of genes from supplementary tables. Genes are given as human symbols even where the study used another organism, and not in the table's order.

Genes (12): CD163, CD34, CD4, CD68, CD8A, CR2, ERG, F8, PECAM1, PTPRC, SMN1, TP53
Column: WJCC-10-10535.nxml--Unnamed_0
Caption: patient accepted an emergency splenectomy. The immunohistochemical results demonstrated that the tumor cells were CD34+/ERG+/CD3**1**  The immunohistochemical markers of angiosarcoma, histiocytic sarcoma, and reported casesCD4LysozymeCD45CD31ERGCD34CD68CD163CD8S-100CD21CKF8SMASox-10Ki-67P53

Paper: PMC9602245
